Paper: PMC3534623
Gene lists read by software from the paper's tables and supplementary files (Rummagene). Names were converted to human gene symbols, whatever the organism studied; row order is not kept.

Column: pone.0053017.s004.doc-0-Gene
Caption: Oligonucleotide primers used for gene expression analysis. (DOC)  Click here for additional data file
Genes (7): ACSL3, HSD17B2, HSD3B1, LDAH, LPCAT2, MGLL, PLIN2
